Paper: PMC11385240
Gene lists read by software from the paper's tables and supplementary files (Rummagene). Names were converted to human gene symbols, whatever the organism studied; row order is not kept.

Column: 41598_2024_Article_70832.nxml-Table_1-Symbol
Genes (8): APOL3, CD40, CLDN1, CXCL10, CXCL9, GBP2, GBP3, TNFSF14
